Paper: PMC10276015 (part 1 of 2)
Source: Rummagene, which extracts columns of genes from supplementary tables. Genes are given as human symbols even where the study used another organism, and not in the table's order.

Column: 41467_2023_38958_MOESM20_ESM.xlsx-IPA_wholekid_24h_proteom-2000-2022_QIAGEN_All_rights_reserved
Caption: Ingenuity Pathway Analysis (IPA). (Fisher’s Exact Test, p values are provided in Supplementary Data **17**)  Supplementary Data 17
Genes (322): AGT, AIP, AK1, AKT1, AKT2, AKT3, ANGPT2, ANGPTL3, AR, ARNT, ARNT2, ATF4, ATF6, ATN1, BACH1, BCL6B, BDNF, BHLHE40, BMP4, BMPR2, BRCA1, BTG2, C1QBP, CAB39L, CBX3, CCN2, CCN5, CCND1, CD14, CD163, CD247, CD28, CDKN1A, CDX1, CEBPB, CERS2, CERS3, CERS4, CLK3, CLOCK, CLUH, CNBP, COPS5, CR1L, CREB3, CREB3L1, CREB3L2, CREBBP, CTNNB1, DDIT3, E2F1, E2F4, EGFR, EIF2AK2, EIF2AK3, EIF2B5, EIF2S1, EIF3A, EIF3M, EIF4B, EIF4E, ELL2, EN1, EP300, EPAS1, EPHB6, ERBB2, ERBB3, ERG, ERN1, ESR1, ESR2, ESRRA, ESRRG, ETV5, EZH2, FAS, FCGR2A, FGF10, FGF19, FGF21, FGF7, FGFR2, FGFR4, FLI1, FLT1, FMR1, FOS, FOXC1, FOXF1, FOXI1, FOXO1, FOXO3, FOXO4, FUS, GABPA, GATA1, GATA6, GCK, HDAC1, HES1, HEY1, HEY2, HFE, HIF1A, HK2, HMGA1, HNF1A, HNF1B, HNF4A, HOXA10, HOXA9, HOXD10, HOXD3, HSF1, HSF2, HTT, ID3, IFNAR2, IFNGR1, IGBP1, IGF1, IGF1R, IGF2BP1, IKBKE, IKBKG, IL10RA, ILK, ING1, INHBB, INSR, IP6K2, IPMK, IPPK, IREB2, IRF1, IRF3, IRF7, ITGAV, ITGB3, KDM5A, KLF15, KLF3, KLF6, LARP1, LDB1, LEP, LGR5, LHX1, LILRB1, LILRB2, LILRB3, LMO2, LMX1A, LRP1, MAFK, MAP2K5, MAP2K6, MAP2K7, MAP3K12, MAP3K8, MAP4K4, MAPK1, MAPK7, MASTL, MAX, MECOM, MED1, MED13, MED30, MEF2A, MITF, MKNK1, MLXIPL, MMS19, MNT, MRTFA, MTM1, MTOR, MXD1, MYC, MYCBP, MYCL, MYCN, MYOD1, NCOA1, NCOA2, NCOA4, NFATC2, NFE2L1, NFE2L2, NFKBIA, NFYB, NKX3-1, NME1, NONO, NR1H3, NR1H4, NR1I2, NR1I3, NR3C1, NR3C2, NR4A1, NRF1, NRG1, NRIP1, OBSCN, ONECUT1, OSMR, OXSR1, PAWR, PAX3, PAX5, PCK1, PDGFRB, PDX1, PFDN5, PFKFB4, PGR, PHF12, PITX2, PKM, PLA2R1, PLAGL1, PLPP3, PML, POU2F1, PPARA, PPARD, PPARG, PPARGC1A, PPARGC1B, PPP3CA, PRDM16, PRKAA1, PRKAA2, PRKAG3, PRKCG, PRKG1, PSMD10, PTEN, PTK2, PTN, PTP4A1, PTP4A2, PTP4A3, PTPN6, PTPRR, RAF1, RB1, RET, RRP1B, RUVBL1, RXRA, SAP18, SATB1, SERTAD2, SET, SF1, SGPP2, SIAH2, SIGLEC8, SIM1, SIRT1, SIRT2, SMAD7, SMYD1, SOX11, SOX7, SP1, SP110, SP2, SP3, SREBF1, SREBF2, SRF, SRSF2, STAT1, STAT2, STAT4, STAT5B, STAT6, STK11, STK24, STK25, TAF4, TARDBP, TCF4, TCF7L2, TCL1A, TFAM, TFDP1, TFE3, TFEB, TGFB1, TGFB2, TGFB3, TGIF2, TJP2, TLR3, TLR4, TOB1, TP53, TP53RK, TRIM24, TRPM7, TSG101, TTN, TWIST1, ULK2, USF1, USF2, VDR, VEGFA, VEGFB, VHL, WT1, XBP1, YAP1, ZBTB7B, ZNF148, ZNF277

Column: 41467_2023_38958_MOESM22_ESM.xlsx-IPA_Kidney_cortex_24h-2000-2023_QIAGEN_All_rights_reserved; 41467_2023_38958_MOESM21_ESM.xlsx-IPA_analysis_for_CORTEX-2000-2023_QIAGEN_All_rights_reserved
Caption: 0.01, ***p < 0.001 (Fisher’s Exact Test, p values are provided in Supplementary Data **19**)  Supplementary Data 19
Genes (461): ABCB6, ABCB7, ABCC8, ADORA2A, ADRB1, AGT, AGTR1, AHR, AJUBA, AK1, AKT1, AKT3, ANGPT2, ANGPTL3, AP3B1, APBB1, APOB, APOC1, APOC3, APOE, AQP1, AR, ARID1A, ARID3A, ARNT, ARNT2, ASXL1, ATF3, ATF4, ATF6, ATM, ATN1, ATP2A1, ATP7B, B2M, BACH1, BCAP31, BCL6, BDNF, BHLHE40, BMP7, BMPR2, BRCA1, BRD2, CAB39L, CASR, CCND1, CCR2, CD247, CD28, CD40, CDK19, CDK6, CDK8, CDKN1A, CDKN1B, CDKN2B, CEBPB, CHEK2, CHKB, CLK3, CLOCK, CLPB, CLUH, CNBP, CNR1, COMMD1, COPS5, CR1L, CREB3, CREB3L2, CTNNB1, DAG1, DGKE, E2F1, E2F4, EBF1, EGF, EGFR, EGR2, EGR3, EHMT1, EIF2AK3, EIF2AK4, EIF2B5, EIF3A, EIF3E, EIF3M, EIF4E, EIF5A2, EIF6, ELL2, EOMES, EP300, EPAS1, ERBB2, ERBB3, ERG, ERN1, ERP29, ESR1, ESR2, ESRRA, ESRRG, ETV5, F2R, FAS, FDX2, FGF10, FGF19, FGF2, FGF21, FGFR3, FGFR4, FLT1, FLVCR1, FMR1, FOLR1, FOS, FOSL1, FOXF2, FOXI1, FOXL2, FOXO1, FOXO3, FOXO4, FRK, FUS, FXN, FZD4, GABARAP, GATA1, GATA4, GATA6, GCK, GDF2, GGA1, GGA3, GLI1, GLI3, GPR174, GRHL2, GRN, GSK3A, H2AX, HDAC2, HDAC3, HDAC5, HEXIM1, HFE, HGF, HIC1, HIF1A, HK2, HMG20A, HMGA1, HNF1A, HNF1B, HNF4A, HNF4G, HOXA10, HOXA3, HOXA9, HOXC6, HOXC8, HOXD10, HSF1, HSF2, HSPB8, HTT, IFI16, IFNAR1, IGBP1, IGF1, IGF1R, IGF2BP1, IKBKB, IKBKE, IKZF1, IL10RA, IL33R, ILF3, ILK, ING1, INHBA, INSR, IPPK, IREB2, IRF2, IRF4, IRF5, ITGAV, ITGB2, JUN, KAT5, KDM5A, KDM5B, KITLG, KLF1, KLF15, KLF3, KLF6, LARP1, LASP1, LCK, LDB1, LDLR, LEP, LEPR, LGR5, LHX1, LMO2, LMX1A, LPIN1, LRP1, LRP5, MAFF, MAFG, MAFK, MAP2K5, MAP2K7, MAP3K12, MAP4K4, MAPK1, MAPK9, MASTL, MAX, MBD2, MCL1, MECP2, MED1, MED13, MED30, MFSD2A, MGA, MITF, MKNK1, MLXIPL, MNT, MOS, MRTFA, MRTFB, MTM1, MTOR, MTPN, MXD1, MYC, MYCBP, MYCL, MYCN, MYOD1, MYRF, NCOA1, NCOA2, NCOR1, NFAT5, NFATC4, NFE2L1, NFE2L2, NFKBIA, NFYA, NFYB, NFYC, NKX2-3, NKX3-1, NME1, NOSTRIN, NOTCH1, NOTCH3, NPC1, NR1D1, NR1H4, NR1I2, NR1I3, NR3C1, NR3C2, NR4A1, NR4A3, NRF1, NRG1, NRIP1, NTN1, NUPR1, OBSCN, ONECUT1, ONECUT2, P2RY6, PAX3, PAX5, PAX7, PCK1, PDGFRB, PDK1, PDX1, PFDN5, PGR, PGRMC2, PHF12, PHF6, PIK3R1, PITX2, PKM, PLA2R1, PLAUR, PLK1, PLN, PLPP7, PML, POU2F1, PPARA, PPARD, PPARG, PPARGC1A, PPARGC1B, PPP3CA, PRKAA1, PRKAA2, PRKAG3, PRKCG, PRKCI, PRKG1, PSMD10, PTEN, PTK7, PTN, PTP4A1, PTP4A2, PTP4A3, PTPN1, PTPRC, PTPRR, RAF1, RARB, RB1, RBFOX2, RBPJ, REL, RELB, RET, RHO, ROR1, ROR2, RORA, RORC, RRP1B, RUNX3, RUVBL1, RXRA, RXRB, S100A6, S1PR4, SALL4, SCP2, SCTR, SEC23B, SERTAD2, SF1, SFRP1, SGPP2, SIAH2, SIGLEC8, SIM1, SIRT1, SIX1, SLC13A1, SLC15A4, SLC22A1, SLC22A2, SLC25A13, SLC25A4, SLC27A2, SLC2A3, SLC2A4, SLC30A7, SLC48A1, SLC5A5, SMAD3, SMAD7, SMARCA4, SMARCB1, SMYD1, SNAI1, SOCS3, SORL1, SORT1, SOX10, SOX17, SOX2, SOX4, SOX7, SP1, SP110, SP2, SP3, SPDEF, SPHK2, SRC, SREBF1, SREBF2, SRF, SRPK1, SRSF2, STAR, STAT1, STAT4, STAT5B, STAT6, STEAP3, STK11, STK24, STK25, STK39, STX18, STX3, SUCNR1, SYVN1, TARDBP, TCF20, TCF4, TCF7L2, TCOF1, TEAD1, TFAM, TFE3, TFEB, TGFB1, TGFB2, TGIF2, THAP11, TOB1, TP53, TP53RK, TP63, TP73, TRIB1, TRIM24, TRPC4AP, TSC22D3, TTN, UCP1, USF1, UTRN, VAMP7, VAMP8, VDR, VEGFA, VEGFB, VHL, VPS26A, WBP2, WDR77, WT1, WWC1, XBP1, YAP1, YY1, ZAP70, ZBTB7B, ZNF148, ZNF32, ZNF746

Column: 41467_2023_38958_MOESM18_ESM.xlsx-IPA_upstream_72h_rnaseq-2000-2022_QIAGEN_All_rights_reserved
Caption: for transcription factors suggested activation of SREBF1, PPARα and HNF4α (Fig. 6f, Supplementary Data **15**)  Supplementary Data 15
Genes (339): ACVRL1, ADORA2A, AFF4, AGO2, AGTR1, AHR, AJUBA, ANGPT2, APBB1, AR, ARAF, AREG, ARNT, ASXL1, ATF3, ATF4, ATF5, ATF6, ATM, BACH1, BACH2, BDNF, BHLHE40, BRCA1, BRD4, BRD7, C3AR1, CAB39L, CASR, CBFA2T3, CBFB, CCND1, CD22, CD247, CD40, CDK19, CDKN1A, CDKN1B, CEBPB, CERS4, CHEK2, CHUK, CITED2, CLDN4, CLOCK, CLUH, COPS5, CREB3, CREBZF, CTCF, CTNNB1, CXCR1, DDIT3, DEK, DMTF1, DRD1, DRD2, DTX1, DYRK1A, E2F1, E2F3, E2F4, E2F5, E4F1, EGFR, EHMT1, EIF2AK3, EIF2B5, EIF3A, EIF3E, EIF3M, EIF4E, EIF4G1, ELK1, ELL2, EPAS1, ERBB2, ERBB3, ERBB4, ERG, ERN1, ESR1, ESR2, ESRRA, ESRRG, ETV1, FAS, FEV, FGF21, FGFR1, FLT1, FLT3, FOS, FOXK1, FOXM1, FOXO1, FOXO3, FOXO4, FUS, FZD7, FZD9, GATA1, GCK, GH1, GPER1, GTF2H1, H2AX, HDAC1, HDAC5, HDAC6, HEXIM1, HFE, HGF, HIF1A, HIPK1, HK2, HMGA1, HNF1A, HNF1B, HNF4A, HOXA4, HOXA9, HOXC8, HSF1, HSF2, HTT, IARS1, IFNGR1, IGF1R, IGF2, IL1A, IL33R, IL6R, ILF3, ING1, INSR, IPMK, IPPK, IRAK4, IREB2, IRF2, IRF3, ITGB4, JARID2, JMJD6, JUN, KDM5A, KDM5B, KITLG, KLF15, KLF3, KMT2D, LARP1, LEP, LGR5, LHX1, LMX1A, LMX1B, LRP5, LYL1, MAFF, MAFG, MAP2K5, MAP2K7, MAP3K12, MAP4K4, MAPK7, MASTL, MAX, MED1, MED30, MELK, MITF, MKNK1, MLXIPL, MRTFB, MST1, MTM1, MTOR, MXD1, MYBL2, MYC, MYCL, MYCN, NCOA1, NEK10, NEK2, NEK7, NFAT5, NFE2L1, NFE2L2, NFE2L3, NFKBIA, NFYA, NFYB, NFYC, NKX2-1, NKX3-1, NME1, NR1D1, NR1I3, NR3C1, NR3C2, NR4A1, NR4A3, NRF1, NRG2, NRIP1, NUPR1, ONECUT1, OXTR, P2RY2, PAK2, PAX3, PAX7, PBX3, PCK1, PDK4, PDX1, PFDN5, PGR, PHF12, PIK3CG, PIK3R1, PITX2, PKM, PLA2R1, PLK3, PML, POU2F1, PPARA, PPARD, PPARG, PPARGC1A, PPARGC1B, PPIG, PPM1D, PPP5C, PRKAA1, PRKAA2, PRKAG3, PRKCG, PRKG1, PSMD10, PTEN, PTGER4, PTK2B, PTN, PTP4A1, PTP4A3, PTPRR, PTTG1, RB1, RBL1, RET, RFX1, ROR2, RORA, RORC, RPL22, RPSA, RRP1B, RUVBL1, SET, SFRP1, SGPP2, SIAH2, SIGLEC8, SIRT1, SIRT2, SMARCA4, SMARCB1, SMYD1, SP1, SP110, SP2, SPDEF, SQSTM1, SREBF1, SREBF2, SRPK1, SRSF2, SSRP1, STAT4, STAT5B, STK11, STK17A, STK24, TAF10, TAF6, TARDBP, TAS1R3, TBX2, TCF4, TCF7L2, TERF2, TFAM, TFAP2C, TFAP4, TFDP2, TFE3, TFEB, TGFB1, TGFB2, TGIF2, THRA, THRAP3, TLR2, TNFRSF13B, TOB1, TP53, TP63, TP73, TREM1, TRIM24, TSG101, TSHZ3, TTN, TYROBP, USF1, USF2, VDR, VEGFA, VEGFB, VHL, WT1, WWC1, XBP1, YAP1, YY1, ZAP70, ZBTB20, ZBTB33, ZBTB7A, ZBTB7B, ZEB1, ZFP91, ZNF746, ZNF91

Column: 41467_2023_38958_MOESM28_ESM.xlsx-logical_sum_change-mTORC
Caption: biological processes most likely to regulate renal hypertrophy in proximal tubules (see Supplementary Data **25**)  Supplementary Data 25
Genes (169): ABCF2, ACACA, ACLY, ACSL3, ACTR2, ACTR3, ADD3, ADIPOR2, AK4, ALDOA, ARPC5L, ASNS, ATP2A2, ATP5MC1, ATP6V1D, BHLHE40, BTG2, CACYBP, CALR, CANX, CCNG1, CCT6A, CD9, CDC25A, CDKN1A, COPS5, CORO1A, CTH, CTSC, CYB5B, DDIT3, DDX39A, DHCR24, DHCR7, DHFR, EBP, EDEM1, EEF1E1, EGLN3, EIF2S2, ELOVL5, ELOVL6, ENO1, EPRS1, ETF1, FADS1, FADS2, FDXR, FKBP2, GAPDH, GBE1, GCLC, GGA2, GLA, GLRX, GMPS, GOT1, GSK3B, GSR, GTF2H1, HMBS, HMGCR, HMGCS1, HSP90B1, HSPA4, HSPA5, HSPA9, HSPD1, HSPE1, IDH1, IDI1, IFI30, IFRD1, IGFBP5, IMMT, INSIG1, LDHA, LDLR, LGMN, LTA4H, M6PR, MAP2K3, MCM2, MCM4, ME1, MLLT11, MTHFD2L, NAMPT, NFIL3, NFKBIB, NFYC, NHERF1, NMT1, NUFIP1, NUP205, P4HA1, PDAP1, PDK1, PFKL, PGK1, PGM1, PHGDH, PITPNB, PLOD2, PNO1, PNP, POLR3G, PPA1, PPIA, PPP1R15A, PRDX1, PSAT1, PSMA3, PSMA4, PSMB5, PSMC2, PSMC4, PSMC6, PSMD12, PSMD13, PSMD14, PSME3, PSMG1, PSPH, QDPR, RAB1A, RDH11, RIT1, RPA1, RPN1, RRM2, RRP9, SDF2L1, SEC11A, SERP1, SERPINH1, SHMT2, SKAP2, SLC1A4, SLC1A5, SLC2A1, SLC37A4, SLC6A6, SORD, SQLE, SQSTM1, SRD5A1, SSR1, STARD4, STIP1, TBK1, TCEA1, TES, TFRC, TM7SF2, TMEM97, TOMM40, TPI1, TUBA4A, TUBG1, TXNRD1, UBE2D3, UCHL5, UFM1, USO1, VLDLR, WARS1, XBP1, YKT6

Column: 41467_2023_38958_MOESM28_ESM.xlsx-logical_sum_change-fatty_acid
Caption: biological processes most likely to regulate renal hypertrophy in proximal tubules (see Supplementary Data **25**)  Supplementary Data 25
Genes (128): AADAT, ACAA2, ACADL, ACADM, ACADS, ACADVL, ACAT2, ACO2, ACOT2, ACOT8, ACOX1, ACSL1, ACSL4, ACSL5, ACSM3, ACSS1, ADIPOR2, ADSL, ALAD, ALDH1A1, ALDH3A2, ALDH9A1, ALDOA, APEX1, AQP7, AUH, BCKDHB, BLVRA, BPHL, CBR1, CD36, CPOX, CPT1A, CPT2, CRAT, CRYZ, D2HGDH, DECR1, DHCR24, DLD, DLST, ECH1, ECHS1, ECI1, ECI2, EHHADH, ELOVL5, ENO3, EPHX1, ERP29, ETFDH, FABP1, FASN, FMO1, G0S2, GABARAPL1, GCDH, GLUL, GPD1, GPD2, GRHPR, GSTZ1, HADH, HADHB, HAO2, HCCS, HIBCH, HMGCL, HMGCS1, HMGCS2, HSD17B10, HSD17B11, HSD17B4, HSD17B7, HSDL2, HSP90AA1, HSPH1, IDH1, IDH3B, IDH3G, IDI1, INMT, LDHA, LGALS1, MAOA, MCEE, MDH1, MDH2, ME1, METAP1, MGLL, MIF, MIX23, MLYCD, NBN, NCAPH2, NSDHL, NTHL1, ODC1, OSTC, PCBD1, PDHA1, PDHB, PPARA, PRDX6, PSME1, PTS, RAP1GDS1, RDH11, RDH16, REEP6, RETSAT, S100A10, SDHA, SDHC, SDHD, SERINC1, SLC22A5, SMS, SUCLA2, SUCLG1, SUCLG2, UBE2L6, UGDH, UROD, UROS, VNN1, YWHAH

Column: 41467_2023_38958_MOESM28_ESM.xlsx-logical_sum_change-OXPHOS
Caption: biological processes most likely to regulate renal hypertrophy in proximal tubules (see Supplementary Data **25**)  Supplementary Data 25
Genes (192): ABCB7, ACAA2, ACADM, ACADSB, ACADVL, ACAT1, ACO2, AFG3L2, AIFM1, ALAS1, ALDH6A1, ATP1B1, ATP5F1A, ATP5F1B, ATP5F1C, ATP5F1D, ATP5F1E, ATP5MC1, ATP5MC2, ATP5MC3, ATP5MF, ATP5MG, ATP5PD, ATP5PF, ATP5PO, ATP6AP1, ATP6V0B, ATP6V0C, ATP6V1C1, ATP6V1D, ATP6V1E1, ATP6V1F, ATP6V1G1, ATP6V1H, BAX, BCKDHA, BDH2, CASP7, COX10, COX11, COX15, COX17, COX4I1, COX5A, COX5B, COX6A1, COX6B1, COX6C, COX7A2, COX7A2L, COX7B, COX7C, COX8A, COXFA4, CPT1A, CS, CYB5A, CYB5R3, CYC1, CYCS, DECR1, DLAT, DLD, DLST, ECH1, ECHS1, ECI1, ETFA, ETFB, ETFDH, FDX1, FXN, GLUD1, GOT2, GPX4, GRPEL1, HADHA, HADHB, HCCS, HSD17B10, HSPA9, HTRA2, IDH1, IDH2, IDH3A, IDH3B, IDH3G, IMMT, ISCA1, ISCU, LDHA, LDHB, LRPPRC, MAOB, MDH1, MDH2, MFN2, MGST3, MRPL11, MRPL15, MRPL34, MRPL35, MRPS11, MRPS12, MRPS15, MRPS22, MRPS30, MTRF1, MTRR, MTX2, NDUFA1, NDUFA2, NDUFA3, NDUFA5, NDUFA6, NDUFA7, NDUFA8, NDUFA9, NDUFAB1, NDUFB1, NDUFB2, NDUFB3, NDUFB4, NDUFB5, NDUFB6, NDUFB7, NDUFB8, NDUFC1, NDUFC2, NDUFS1, NDUFS2, NDUFS3, NDUFS4, NDUFS6, NDUFS7, NDUFS8, NDUFV1, NDUFV2, NNT, NQO2, OAT, OGDH, OPA1, OXA1L, PDHA1, PDHB, PDHX, PDK4, PDP1, PHB2, PHYH, PMPCA, POLR2F, POR, PRDX3, RETSAT, RHOT1, RHOT2, SDHA, SDHB, SDHC, SDHD, SLC25A11, SLC25A12, SLC25A20, SLC25A3, SLC25A4, SLC25A5, SUCLA2, SUCLG1, SUPV3L1, SURF1, TCIRG1, TIMM10, TIMM13, TIMM17A, TIMM50, TIMM8B, TIMM9, TOMM22, TOMM70, UQCR10, UQCR11, UQCRB, UQCRC1, UQCRC2, UQCRFS1, UQCRH, UQCRQ, VDAC1, VDAC2, VDAC3

Column: 41467_2023_38958_MOESM28_ESM.xlsx-logical_sum_change-Glycolysis
Caption: biological processes most likely to regulate renal hypertrophy in proximal tubules (see Supplementary Data **25**)  Supplementary Data 25
Genes (137): ABCB6, AGL, AGRN, AK3, AK4, AKR1A1, ALDH7A1, ALDH9A1, ALDOA, ALDOB, ALG1, ANGPTL4, ANKZF1, ARPP19, B3GALT6, B3GAT3, B3GNT3, B4GALT1, B4GALT4, B4GALT7, BIK, BPNT1, CASP6, CHPF, CHPF2, CITED2, CLN6, COG2, COPB2, CTH, CYB5A, DLD, ECD, EGFR, EGLN3, ELF3, ENO1, EXT1, EXT2, FAM162A, FBP2, FKBP4, FUT8, GAL3ST1, GALE, GALK1, GALK2, GCLC, GFPT1, GLCE, GLRX, GMPPA, GMPPB, GNE, GNPDA1, GOT1, GOT2, GPC1, GPC3, GPC4, GUSB, GYS1, GYS2, HAX1, HDLBP, HOMER1, HS2ST1, HSPA5, IDH1, IDUA, IGFBP3, IL13RA1, IRS2, KIF2A, LDHA, LHPP, MDH1, MDH2, ME1, ME2, MED24, MERTK, MET, MIF, MIOX, MPI, MXI1, NASP, NDUFV3, NSDHL, NT5E, P4HA1, P4HA2, PAM, PAXIP1, PDK3, PFKP, PGAM1, PGK1, PGLS, PGM2, PHKA2, PKP2, PLOD1, PLOD2, PMM2, POLR3K, PPIA, PPP2CB, PRPS1, PSMC4, PYGB, QSOX1, RARS1, RBCK1, RPE, RRAGD, SAP30, SDC1, SDC2, SDC3, SDHC, SLC25A10, SLC25A13, SLC35A3, SLC37A4, SOD1, SPAG4, SRD5A3, STMN1, TALDO1, TGFBI, TPI1, UGP2, VEGFA, VLDLR, XYLT2

Column: 41467_2023_38958_MOESM28_ESM.xlsx-logical_sum_change-E2F_targets
Caption: biological processes most likely to regulate renal hypertrophy in proximal tubules (see Supplementary Data **25**)  Supplementary Data 25
Genes (147): AK2, ANP32E, ASF1A, ATAD2, BRCA2, BRMS1L, CBX5, CCP110, CDC20, CDC25A, CDC25B, CDK4, CDKN1A, CDKN1B, CDKN2C, CHEK2, CIT, CKS1B, CKS2, CSE1L, CTCF, CTPS1, DCK, DCLRE1B, DCTPP1, DDX39A, DEK, DNMT1, DUT, EED, EIF2S1, EXOSC8, EZH2, FASTKD4, GINS4, GSPT1, HMGA1, HMGB2, HMGB3, HNRNPD, HUS1, ILF3, ING3, IPO7, KPNA2, LBR, LIG1, LUC7L3, LYAR, MAD2L1, MCM2, MCM3, MCM4, MCM5, MCM6, MCM7, MLH1, MMS22L, MRE11, MSH2, MYC, NAA38, NAP1L1, NASP, NBN, NCAPD2, NME1, NOLC1, NOP56, NUDT21, NUP107, NUP153, NUP205, ORC2, ORC6, PA2G4, PAICS, PAN2, PCNA, PDS5B, PHF5A, PLK4, PMS2, PNN, POLA2, POLD1, POLD2, POLD3, POLE4, POP7, PPM1D, PPP1R8, PRDX4, PRIM2, PRKDC, PRPS1, PSIP1, PSMC3IP, PTTG1, RAD1, RAD21, RAD50, RAD51C, RAN, RANBP1, RBBP7, RFC1, RFC2, RFC3, RNASEH2A, RPA1, RPA2, RPA3, RRM2, SHMT1, SLBP, SMC1A, SMC3, SMC4, SMC6, SNRPB, SPC24, SPC25, SRSF1, SRSF2, SSRP1, STAG1, STMN1, SUV39H1, SYNCRIP, TACC3, TCF19, TFRC, TIMELESS, TIPIN, TK1, TMPO, TRA2B, TUBG1, UBE2S, UBR7, USP1, WDR90, WEE1, XPO1, XRCC6, ZW10

Column: 41467_2023_38958_MOESM28_ESM.xlsx-logical_sum_change-Cholesterol_homeostasis
Caption: biological processes most likely to regulate renal hypertrophy in proximal tubules (see Supplementary Data **25**)  Supplementary Data 25
Genes (57): ABCA2, ACAT2, ACSS2, ACTG1, ALCAM, ALDOC, ANTXR2, ANXA5, ATXN2, CBS, CD9, CHKA, CLU, CPEB2, CTNNB1, CXCL16, DHCR7, EBP, ECH1, ERRFI1, ETHE1, FABP5, FADS2, FASN, FBXO6, FDFT1, FDPS, GLDC, GNAI1, GUSB, HMGCR, HMGCS1, HSD17B7, IDI1, LDLR, LGALS3, LGMN, LPL, LSS, MVD, MVK, NFIL3, NSDHL, PCYT2, PDK3, PLAUR, PLSCR1, PMVK, PNRC1, S100A11, SEMA3B, SQLE, SREBF2, STARD4, TM7SF2, TMEM97, TNFRSF12A

Column: 41467_2023_38958_MOESM28_ESM.xlsx-logical_sum_change-Inflammatory_response
Caption: biological processes most likely to regulate renal hypertrophy in proximal tubules (see Supplementary Data **25**)  Supplementary Data 25
Genes (84): ABCA1, ABI1, ACVR1B, ACVR2A, ADM, ADRM1, AHR, APLNR, ATP2A2, ATP2B1, ATP2C1, AXL, BST2, BTG2, CALCRL, CCRL2, CD14, CD55, CD82, CDKN1A, CX3CL1, CYBB, DCBLD2, EIF2AK2, F3, FZD5, GABBR1, GCH1, GNAI3, GPC3, HBEGF, HIF1A, HPN, ICAM1, IFNAR1, IFNGR2, IL15, IL15RA, IRAK2, IRF1, IRF7, ITGA5, ITGB3, ITGB8, KCNJ2, KIF1B, KLF6, LDLR, LY6E, LYN, MEP1A, MET, MXD1, MYC, NAMPT, NFKB1, NFKBIA, NMI, P2RX4, PCDH7, PDE4B, PLAUR, PSEN1, PTPRE, PVR, RAF1, RELA, RHOG, RIPK2, SCARF1, SEMA4D, SGMS2, SLC11A2, SLC1A2, SLC31A1, SLC31A2, SLC4A4, SLC7A2, SRI, STAB1, TAPBP, TLR3, TNFSF10, TNFSF15

Column: 41467_2023_38958_MOESM28_ESM.xlsx-logical_sum_change-PI3K_AKT_signal
Caption: biological processes most likely to regulate renal hypertrophy in proximal tubules (see Supplementary Data **25**)  Supplementary Data 25
Genes (83): ACACA, ACTR2, ACTR3, AKT1, AKT1S1, AP2M1, ARF1, ARHGDIA, ARPC3, ATF1, CAB39, CAB39L, CALR, CDK2, CDK4, CDKN1A, CDKN1B, CFL1, CLTC, CSNK2B, DDIT3, DUSP3, E2F1, ECSIT, EGFR, EIF4E, GNA14, GRB2, GSK3B, HRAS, HSP90B1, IRAK4, ITPR2, MAP2K3, MAP2K6, MAP3K7, MAPK1, MAPK8, MAPK9, MAPKAP1, MKNK1, MKNK2, MYD88, NCK1, NFKBIB, NOD1, PAK4, PDK1, PFN1, PIKFYVE, PIN1, PITX2, PLA2G12A, PLCB1, PLCG1, PPP1CA, PPP2R1B, PRKAA2, PRKAG1, PRKAR2A, PTEN, PTPN11, RAC1, RAF1, RALB, RIPK1, RIT1, RPS6KA1, RPS6KA3, RPTOR, SLC2A1, SMAD2, SQSTM1, STAT2, TBK1, THEM4, TNFRSF1A, TRAF2, TSC2, UBE2D3, UBE2N, VAV3, YWHAB
